Paper: PMC6527746
Gene lists read by software from the paper's tables and supplementary files (Rummagene). Names were converted to human gene symbols, whatever the organism studied; row order is not kept.

Column: fphar-10-00481.nxml--Unnamed_1
Caption: chemotherapy induced grade 3 or 4 hematological toxicity versus treatment tolerant is presented in **Table 3**  Genotype and allele frequencies of candidate drug metabolizing enzymes genes by hematologic toxicities, at the radiotherapy center, Tikur Anbessa specialized hospital, Addis Ababa University, EthiopiaGeneCYP2B6CYP2C9CYP2C19CYP3A5PORCYP2J2
Genes (6): CYP2C19 POR CYP3A5 CYP2J2 CYP2B6 CYP2C9
